Paper: PMC6770727
Source: Rummagene, which extracts columns of genes from supplementary tables. Genes are given as human symbols even where the study used another organism, and not in the table's order.

Column: cancers-11-01324.nxml--Abbreviation_of_Gene_Name
Caption: GADD45, SESN1, FDXR and MDM2. Primer sequences used for the amplification are shown in **Table 3**  The investigated genes and the list of primer sequences used for the amplificationHPRT1DDB2GADD45SESN1FDXRMDM2
Genes (6): DDB2 FDXR GADD45A HPRT1 MDM2 SESN1
